Paper: PMC6965135 (part 2 of 2)
Gene lists read by software from the paper's tables and supplementary files (Rummagene). Names were converted to human gene symbols, whatever the organism studied; row order is not kept.

Column: 41467_2019_13915_MOESM4_ESM.xlsx-Tumor_4-Annovar_Gene
Caption: Seven primary tumour regions from each of four GOAs (Fig. **1**)  Supplementary Data 1
Genes (1986): A2M, A2ML1, ABCA5, ABCA8, ABCB4, ABCC10, ABCC2, ABCC4, ABCC6, ABCC9, ABHD16B, ABHD2, ABI3BP, ABLIM2, ABRAXAS1, ABTB3, ACACA, ACACB, ACAD11, ACADL, ACAP3, ACE, ACHE, ACIN1, ACSM6, ACTL8, ACTR8, ACVR2A, ADA, ADAM11, ADAM12, ADAM17, ADAM30, ADAMDEC1, ADAMTS10, ADAMTS12, ADAMTS13, ADAMTS14, ADAMTS18, ADAMTS3, ADAMTSL3, ADCK1, ADCY5, ADCY7, ADCY9, ADD3, ADGRA3, ADGRF3, ADGRF5, ADGRG6, ADGRG7, ADGRL2, ADGRL4, ADGRV1, ADSS1, AFAP1, AFAP1L2, AFDN, AGAP3, AGPAT4, AGRN, AHNAK2, AJAP1, AJM1, AKAP12, AKR1B10, ALCAM, ALDH5A1, ALG3, ALKAL2, ALKBH4, AMBN, AMDHD1, AMDHD2, AMER2, AMER3, AMOTL2, AMPD2, AMZ1, ANGPT1, ANK1, ANK2, ANKH, ANKK1, ANKLE2, ANKRD11, ANKRD12, ANKRD13A, ANKRD24, ANKRD31, ANKRD34A, ANKRD6, ANKRD61, ANKRD9, ANKS3, ANLN, ANO7, AOAH, AOPEP, AP2A1, AP2A2, AP5Z1, APAF1, APBB2, APC2, APCDD1, APOBEC1, APOE, ARAP2, ARFGAP2, ARFGEF1, ARFGEF3, ARGFX, ARHGAP15, ARHGAP21, ARHGAP22, ARHGAP24, ARHGAP28, ARHGAP35, ARHGAP39, ARHGAP42, ARHGAP45, ARHGDIA, ARHGEF10, ARHGEF11, ARHGEF17, ARHGEF28, ARHGEF37, ARID1B, ARID4B, ARL5A, ARRDC1, ARV1, ARVCF, ASAP1, ASB5, ASB8, ASCL1, ASH1L, ASNSD1, ASPDH, ASPM, ASTN2, ASXL1, ASZ1, ATAD3B, ATF5, ATF7IP2, ATG2B, ATG9A, ATL3, ATP10A, ATP13A3, ATP1A2, ATP1A3, ATP1B1, ATP1B2, ATP2A2, ATP5MF, ATP6V1B2, ATP6V1G3, ATP9B, ATR, ATRN, ATXN7, AUH, AUP1, AVPI1, AXIN1, B3GALNT2, B3GNT8, B4GALNT1, B4GALNT4, B4GALT1, BAALC, BACH2, BAIAP2L1, BANP, BAX, BAZ1B, BAZ2A, BAZ2B, BBS7, BBS9, BCAM, BCAR1, BCAT2, BCKDHB, BCL11A, BCL6B, BCL9, BCO1, BCR, BHLHE22, BHLHE23, BHLHE40, BHLHE41, BICRA, BIVM-ERCC5, BLTP1, BLTP2, BMP2K, BMP5, BMS1, BNIP2, BPHL, BPTF, BRAF, BRAT1, BRCA2, BRINP2, BRSK1, BRSK2, BSCL2, BTBD17, BTBD7, BTBD8, BTN3A3, BZW1, C11orf42, C11orf96, C15orf61, C17orf75, C1QL3, C1QTNF4, C2CD3, C2orf78, C6orf89, C8orf34, CA4, CABIN1, CACNA1C, CACNA1E, CACNA1G, CACNA1H, CACNA1I, CACNA2D3, CACNB3, CACTIN, CALD1, CALML3, CALN1, CAMK2B, CAMSAP1, CAMSAP3, CAP1, CAPN12, CAPN14, CAPS2, CARD14, CARF, CARMIL3, CASKIN2, CASP8, CASP8AP2, CASQ1, CASS4, CCAR1, CCDC149, CCDC166, CCDC172, CCDC174, CCDC178, CCDC18, CCDC180, CCDC33, CCDC6, CCDC63, CCDC71, CCDC73, CCDC87, CCDC88B, CCDC9, CCDC9B, CCKBR, CCP110, CCR2, CCSER2, CD101, CD207, CD22, CD3G, CD44, CD5, CDC42BPG, CDC5L, CDCA7, CDH2, CDH20, CDH22, CDHR5, CDK18, CDK7, CDKL2, CDKN2A, CDR2L, CDX1, CELF4, CELSR1, CELSR3, CEMIP, CENPE, CENPT, CEP128, CEP164, CEP170B, CEP250, CEP290, CEP295, CEP350, CEP76, CFAP206, CFAP410, CFAP43, CFAP54, CFAP57, CFAP58, CFAP69, CFAP77, CFAP92, CFHR3, CFTR, CGNL1, CHD1, CHD4, CHD5, CHD6, CHD7, CHGA, CHL1, CHPF, CHRD, CHRNB2, CHRNG, CHST2, CIMAP1B, CIMIP2A, CIROZ, CISD3, CIZ1, CKAP2, CKB, CLASRP, CLCA4, CLCN2, CLCN3, CLCNKA, CLIP1, CLK3, CLPB, CLRN2, CLSPN, CLUH, CMTM1, CMTR1, CNOT1, CNOT9, CNTD1, CNTFR, CNTLN, CNTN3, CNTN6, COBL, COBLL1, COIL, COL15A1, COL17A1, COL18A1, COL19A1, COL1A1, COL22A1, COL27A1, COL4A1, COL7A1, COL8A1, COMMD4, COMMD7, COPB2, COQ10A, COQ9, CORIN, CORO1A, COX15, COX7A1, CP, CPAMD8, CPAP, CPD, CPEB2, CPEB3, CPLANE1, CPLX1, CPNE2, CPNE6, CPOX, CPS1, CPT1A, CPVL, CPXM2, CRACDL, CRB1, CRB2, CREB3, CREBBP, CRISPLD2, CRMP1, CRNN, CRPPA, CRTAP, CRTC3, CRYBG3, CRYGA, CRYGB, CSAD, CSDE1, CSH2, CSMD2, CSMD3, CSNK1G1, CSRP2, CTC1, CTDNEP1, CTHRC1, CTNND2, CTPS1, CTR9, CUBN, CUL7, CUX1, CWC25, CWF19L1, CX3CL1, CXCL5, CXCR1, CXXC1, CYP11B2, CYP26C1, CYP2A7, CYP2C8, CYP2S1, CYP4V2, CYP7A1, CYP7B1, DAAM2, DAB2, DACH1, DAPK1, DAW1, DAZAP1, DAZL, DBNL, DBP, DBX2, DCAF13, DCAF5, DCC, DCHS1, DCHS2, DCLRE1A, DCP1B, DDIAS, DDX19A, DDX27, DDX31, DDX47, DDX52, DENND4C, DENND5A, DEPDC5, DHCR24, DHX30, DHX34, DHX58, DIAPH1, DIAPH3, DIP2B, DIRAS2, DISP2, DISP3, DKK2, DLC1, DLG5, DLGAP2, DLGAP3, DLL1, DLL4, DMAC2L, DMBX1, DMRTA2, DMXL2, DNAAF10, DNAAF4, DNAH1, DNAH11, DNAH6, DNAH7, DNAH8, DNAJB5, DNAJB6, DNAJC10, DNAJC4, DNAJC6, DNASE2B, DNHD1, DNTT, DOK5, DPAGT1, DPP10, DPP6, DPP8, DPP9, DPYD, DPYS, DRD1, DROSHA, DSEL, DST, DTNB, DUOX2, DUSP7, DVL1, DYNC1H1, DYNC1I2, DYNC2H1, DYSF, EBF4, ECH1, EDC4, EDEM1, EFCAB3, EGFLAM, EGFR, EGR1, EGR2, EGR3, EGR4, EHD3, EHMT1, EIF2AK1, EIF2AK2, EIF2B3, EIF3F, EIF4G1, EIF4G3, EIF5, EIPR1, ELANE, ELK3, ELMO1, ELMOD1, ELMOD2, ELOA2, EMC9, EML6, EMX2, EN1, ENO4, ENPEP, ENTPD8, EOMES, EP400, EPB41L1, EPB41L3, EPDR1, EPHA2, EPHA3, EPHB1, EPM2AIP1, EPN1, EPX, ERBB4, ERCC2, ERCC3, ERI3, ERICH1, ERN1, ERN2, ESD, ESPNL, ETNPPL, EXO1, EXOSC10, EXOSC9, EYA2, EZH2, EZR, F13A1, FADS1, FAHD2A, FAM110A, FAM111A, FAM171A1, FAM171A2, FAM171B, FAM181B, FAM186A, FAM187B, FAM194C, FAM20C, FAM222B, FAM227A, FAM229A, FAM50B, FAM53A, FAN1, FANCA, FANCI, FAP, FAU, FBN1, FBN2, FBXO11, FBXO16, FBXO17, FBXO22, FBXO31, FBXO43, FCGBP, FCHSD2, FCSK, FDX2, FER1L5, FER1L6, FERRY3, FETUB, FEZF2, FFAR4, FGD3, FGD6, FGG, FHL2, FHOD1, FHOD3, FIBP, FIGLA, FILIP1L, FKBP7, FLG, FLNC, FLT3LG, FMO1, FNBP1L, FNDC1, FOCAD, FOXE3, FOXF2, FOXL2, FOXN2, FOXP2, FPR2, FREM1, FREM2, FREM3, FRMD6, FRS3, FSIP2, FUS, FUT1, FYB1, FZD10, FZD6, FZD7, GAB1, GABRG1, GALNT11, GALNTL5, GARIN1B, GARNL3, GASK1B, GATAD2B, GATM, GDF10, GDF5, GDF6, GET4, GFRA3, GFRA4, GFUS, GGN, GHRL, GIPC2, GIPR, GJD4, GLI1, GLI2, GLIPR1L2, GMPPB, GMPR, GNA12, GNB5, GNL2, GNL3, GNMT, GNS, GOLGB1, GPATCH2, GPD2, GPR137B, GPR139, GPR150, GPR152, GPR162, GPR17, GPR179, GPR19, GPR20, GPR25, GPR26, GPR35, GPR75, GPR85, GPR87, GPRIN1, GPS2, GRAMD1A, GREB1, GRIA2, GRID2, GRIN2C, GRIN2D, GRIN3B, GRINA, GRK3, GRK4, GRM2, GRM6, GRM8, GSDMC, GSPT1, GSR, GSTM5, GTF3C1, GUCY2C, GZMA, HAAO, HACD4, HAGH, HAL, HAND2, HAUS3, HAUS5, HAUS6, HCN4, HDAC10, HDAC11, HDAC4, HDC, HDLBP, HECA, HECTD4, HECW1, HELB, HELLS, HELT, HELZ, HELZ2, HEPACAM2, HERC2, HES5, HHIPL2, HIC2, HINFP, HIPK4, HIVEP1, HMBOX1, HMCN1, HMGXB4, HMMR, HNMT, HOXA13, HOXB7, HOXD4, HPS4, HR, HRAS, HRH3, HSD17B4, HSF1, HSF2BP, HSP90AB1, HSPG2, HTT, HYDIN, ICAM3, ICAM5, IDO1, IDUA, IER2, IFIT2, IFT70A, IGFBP5, IGFBP6, IGFN1, IGLON5, IGSF10, IGSF9, IGSF9B, IKBKB, IL10RA, IL12RB2, IL16, IL17RC, IL1R2, IL2, IL27, IL4I1, IMMP1L, IMP4, INAVA, INF2, INPPL1, INSM2, INVS, IRF2BP1, IRF5, IRF8, IRS2, IRX2, IRX5, ISL1, ITGA1, ITGA6, ITGA7, ITGB7, ITGB8, ITIH5, ITPKA, ITPRID2, ITSN1, IYD, JARID2, JMJD7-PLA2G4B, KALRN, KANSL1, KAT8, KATNB1, KCNA1, KCNB1, KCNC2, KCNC3, KCNG3, KCNH2, KCNH3, KCNJ3, KCNK4, KCNK5, KCNK6, KCNK9, KCNMA1, KCNQ2, KCNQ3, KCNS2, KCNU1, KCNV1, KCTD13, KCTD14, KCTD17, KCTD9, KDM2B, KDM6B, KDR, KHDC1, KHSRP, KIAA0232, KIAA0319, KIF16B, KIF17, KIF1B, KIF21B, KIF26B, KIF2B, KIF3C, KIF5A, KIF7, KIR2DL4, KISS1R, KLC1, KLC4, KLF11, KLF2, KLHL14, KLHL29, KLHL31, KLHL36, KLHL41, KLHL42, KLHL5, KMT2B, KMT2C, KMT2D, KPNA1, KPNA4, KREMEN2, KRT1, KRT16, KRT2, KRT28, KRT3, KRT38, KRT79, KRTAP21-2, KRTAP4-5, KRTAP5-4, KSR2, KTN1, LAMA5, LAMB2, LAMC1, LAMC2, LAPTM5, LARP7, LARS2, LATS2, LAYN, LCA5L, LCK, LCTL, LDB3, LDHAL6B, LDLRAP1, LEP, LETM1, LGALS12, LGALS3BP, LGMN, LHX1, LHX6, LILRB1, LIMK1, LIMK2, LIN9, LINGO2, LINGO4, LIPT1, LLGL1, LMTK2, LOX, LOXL2, LOXL3, LPAR5, LPCAT4, LRCH1, LRGUK, LRP1, LRP1B, LRP3, LRP4, LRP8, LRRC14B, LRRC30, LRRC31, LRRC36, LRRC4, LRRC43, LRRC47, LRRC4C, LRRC7, LRRCC1, LRRK2, LRSAM1, LRTM3, LTB4R, LTBP1, LTBP3, LVRN, LY6K, LYPD2, LYPD5, LYVE1, LZTR1, LZTS3, MAB21L1, MAB21L4, MACF1, MAFG, MAMDC4, MAML1, MAN2A1, MAN2A2, MANEA, MAP1A, MAP1S, MAP3K1, MAP3K10, MAP3K13, MAP3K9, MAP7, MAPKAP1, MAPKAPK3, MAPKBP1, MAPRE3, MARF1, MAST3, MAST4, MATN4, MAVS, MAZ, MBP, MC1R, MCHR2, MCIDAS, MCM7, MCOLN1, MCTP1, MDGA1, MDN1, ME3, MED10, MED13, MED15, MED29, MEF2B, MEF2C, MEGF6, MEGF8, MEIS3, MEPE, METTL23, MEX3B, MEX3C, MGAT4A, MGAT5B, MICAL3, MICALL2, MIDN, MINAR1, MIS18BP1, MITF, MIXL1, MKNK2, MLC1, MLYCD, MMACHC, MMP16, MMP19, MMP23B, MOB1B, MOCS1, MOCS3, MOK, MOS, MOSMO, MPHOSPH6, MPPED1, MRPL38, MRPS9, MS4A14, MSANTD1, MSH6, MSMO1, MSR1, MST1R, MTCH2, MTERF1, MTHFD2, MTR, MTUS1, MUC15, MUC16, MUC17, MUC4, MUC5B, MUC6, MUSK, MVB12A, MVK, MVP, MYBL2, MYBPC3, MYBPH, MYF6, MYG1, MYH10, MYH11, MYH15, MYH6, MYH9, MYO15A, MYO1A, MYO1B, MYO1E, MYO1G, MYO5C, MYO9B, MYOD1, MYOF, MYOM3, MZB1, MZF1, NAA11, NAA25, NAAA, NABP2, NACAD, NAGLU, NAGPA, NBEA, NBEAL2, NBN, NCAM1, NCAPH2, NCCRP1, NCK2, NCKAP5, NCOA2, NCOA7, NDC1, NEB, NEDD4, NELFCD, NEU2, NEURL2, NFATC1, NFE2, NFE2L2, NFKB2, NGEF, NHERF2, NID1, NIN, NIPA1, NIPAL3, NIPBL, NKD1, NKX2-3, NKX2-4, NKX6-2, NLRC3, NLRP4, NLRP6, NLRP7, NLRX1, NME8, NOAZFP, NOD2, NOS2, NOS3, NOSIP, NOTCH2, NOTCH3, NPAS4, NPHP4, NPPA, NPR1, NPTXR, NR2C2, NR2F1, NR4A1, NR5A1, NR6A1, NRBP1, NRCAM, NRG1, NRG2, NRP1, NRP2, NRXN1, NRXN2, NRXN3, NSD1, NSD3, NSUN2, NTSR1, NUAK2, NUB1, NUCB1, NUDC, NUMBL, NUP160, NUP188, NUP210, NUP210L, NUP43, NUTM1, NYAP1, NYAP2, OAS3, OASL, OBSCN, OBSL1, OCA2, ODF2L, ODR4, OLIG3, ONECUT2, OR10G7, OR10K2, OR10R2, OR13A1, OR2L2, OR2T3, OR4C11, OR4K1, OR4K13, OR4K5, OR51B4, OR51E1, OR51E2, OR51G1, OR56B4, OR6F1, OR6N1, OR7A5, OSBPL10, OSBPL2, OSBPL5, OTX2, OXR1, P3H2, PABPC1L, PAK4, PAM, PANK1, PAPOLB, PAQR4, PARP10, PARS2, PATJ, PAX1, PAX4, PAX5, PCCA, PCDH20, PCDH7, PCDH8, PCDH9, PCDHA1, PCDHA12, PCDHA13, PCDHA3, PCDHA4, PCDHA6, PCDHA7, PCDHA9, PCDHB1, PCDHB12, PCDHGA2, PCDHGA5, PCDHGB1, PCDHGB5, PCDHGB6, PCDHGC4, PCED1A, PCED1B, PCIF1, PCLO, PCM1, PCNX2, PCNX4, PCSK1, PCSK5, PDCD1, PDCL3, PDE10A, PDE12, PDE1B, PDS5A, PDS5B, PDZD2, PFAS, PGLYRP2, PGR, PHF14, PHF20L1, PHF21A, PHF24, PHGR1, PHOSPHO1, PHTF2, PHYKPL, PIERCE1, PIF1, PIGB, PIGC, PIGU, PIGZ, PIK3C2G, PIKFYVE, PIP4K2A, PIP5K1A, PITPNM1, PITPNM2, PITX3, PKD1L1, PKD2L1, PKHD1L1, PKIA, PKMYT1, PLA2G2D, PLA2G2F, PLA2G4C, PLB1, PLCD1, PLCG1, PLCH1, PLEC, PLEK2, PLEKHG2, PLEKHM2, PLEKHM3, PLEKHO1, PLIN2, PLK2, PLK5, PLPPR3, PLSCR4, PLSCR5, PLTP, PLXNA1, PLXNB2, PMS1, PMS2, PNKD, PNO1, PNPT1, POC1B-GALNT4, POLB, POLR1A, POLR1B, POLR1C, POMK, POP1, POU3F1, POU4F1, POU6F2, PPARA, PPM1B, PPM1F, PPP1R12B, PPP1R12C, PPP2R2B, PPP2R5B, PPP4R1, PPP6R3, PPRC1, PRAG1, PRAMEF12, PRDM14, PRDM2, PRDM6, PREX1, PRKCD, PRKCG, PRKCQ, PRKD1, PRKD2, PROM2, PROSER2, PRPF4, PRPF40A, PRPF6, PRPSAP1, PRR11, PRR12, PRR14L, PRR15, PRR16, PRR30, PRR35, PRR5-ARHGAP8, PRRG4, PRSS36, PRSS56, PRSS58, PSD, PTBP2, PTCHD4, PTGES3L, PTGIS, PTGS2, PTPN14, PTPN23, PTPN4, PTPRC, PTPRD, PTPRF, PTPRS, PUM1, PUM2, PUM3, PURA, PXDNL, PYGL, PYGO1, PYGO2, PZP, QKI, QSER1, QSOX2, R3HDML, RAB11FIP1, RAB28, RAB31, RAB44, RABGAP1, RACK1, RAD1, RAD51AP1, RAD51B, RAD52, RAD54B, RAD54L2, RAI1, RALGAPA1, RALGAPA2, RAMP3, RANBP2, RAPGEF2, RAPGEF4, RASGRF1, RASIP1, RBBP6, RBFOX1, RBM15, RBM18, RBM24, RBM27, RBM38, RBM43, RBM47, RBP2, RC3H2, RCN1, RCN3, REC8, RECQL4, RELL2, RELT, REN, RERE, RETREG1, RETREG2, RFT1, RFWD3, RFX1, RGL4, RGS12, RGS20, RGS3, RHBDF2, RHOBTB3, RIC8B, RIF1, RIMBP2, RLF, RMDN2, RNF133, RNF145, RNF151, RNF169, RNF17, RNF212B, RNF213, RNF215, RNF41, RNF43, RNPEPL1, ROBO1, ROBO3, ROPN1L, RP1L1, RPL22, RREB1, RRS1, RSF1, RSL1D1, RSPO1, RTEL1, RTL1, RTL6, RTN3, RUNDC1, RUNDC3B, RXFP1, RXFP3, RYR1, SACK1A, SAFB, SAFB2, SALL3, SAMD9L, SAP30BP, SASS6, SATB2, SBF2, SBK2, SCAF1, SCAF11, SCAF4, SCARF1, SCARF2, SCN11A, SCN1A, SCNN1D, SCRT1, SDCBP, SDHAF2, SDK2, SDSL, SEC14L4, SEC14L5, SEC16A, SEC16B, SEC63, SEL1L3, SEMA4C, SEMA4D, SEMA6A, SENP7, SERPINA10, SERPINA4, SERPINA5, SERPINB6, SESN2, SETBP1, SETD1B, SETX, SEZ6L2, SF3A2, SFXN3, SGO1, SGO2, SGSH, SH2B3, SH3D19, SHANK1, SHANK2, SHC2, SHISA2, SHISA7, SHKBP1, SHMT2, SHROOM3, SIDT1, SIGLEC1, SIGLEC12, SIGLEC5, SIGLEC7, SIK2, SIX1, SIX3, SIX5, SKIC3, SKIDA1, SLA2, SLC10A4, SLC12A4, SLC12A5, SLC12A8, SLC13A4, SLC15A4, SLC17A6, SLC1A5, SLC20A2, SLC22A1, SLC22A6, SLC25A19, SLC25A22, SLC25A24, SLC25A25, SLC25A32, SLC25A36, SLC26A1, SLC26A7, SLC27A2, SLC2A4RG, SLC30A6, SLC35G6, SLC38A10, SLC38A11, SLC38A8, SLC39A12, SLC39A8, SLC3A2, SLC44A5, SLC45A4, SLC46A3, SLC4A1AP, SLC4A2, SLC4A3, SLC4A5, SLC4A7, SLC4A8, SLC5A10, SLC5A2, SLC60A1, SLC6A1, SLC6A11, SLC7A10, SLC9A4, SLCO5A1, SLF1, SLFN12L, SLFN5, SLIT2, SLPI, SLTM, SMAD1, SMAD6, SMARCA2, SMARCE1, SMG7, SMO, SMOC2, SMOX, SMTN, SMTNL1, SMYD1, SNN, SNPH, SNRNP200, SNRNP48, SNRPN, SNX13, SNX30, SNX31, SNX33, SNX4, SOHLH1, SORBS2, SORCS2, SOSTDC1, SOWAHA, SOX18, SOX2, SOX4, SP100, SP3, SP5, SP9, SPAG17, SPATA13, SPATA21, SPATA31D1, SPATA6, SPEF2, SPEG, SPEN, SPG11, SPINDOC, SPOCK1, SPON2, SPRYD7, SPTA1, SPTBN2, SPTBN4, SRC, SRCAP, SRCIN1, SRFBP1, SRGAP1, SRGAP3, SRM, SRP72, SRRM2, SRRT, SSC5D, STAB1, STARD3, STAT6, STK32A, STMND1, STOX2, STRN4, STX11, STYXL1, SUFU, SWSAP1, SYCP1, SYCP2, SYMPK, SYNDIG1L, SYNE1, SYNJ2, SZT2, TACR2, TAF1L, TAF3, TAF6, TAL1, TANC2, TAS2R13, TATDN2, TAX1BP1, TBC1D1, TBC1D10B, TBC1D13, TBC1D23, TBC1D8, TBCD, TBR1, TBX18, TBX2, TBXA2R, TCERG1, TCERG1L, TCF12, TCF24, TCF7, TCIRG1, TDRD15, TDRD3, TDRD5, TDRD6, TDRD7, TECPR2, TEKT3, TENM2, TENT4B, TENT5A, TERF2, TERT, TES, TEX10, TEX14, TF, TFR2, TGFB1I1, TGFBR3L, TH, THADA, THAP7, THBD, THBS2, THEMIS2, THNSL1, THRAP3, THSD7A, THUMPD3, TIE1, TIGD5, TJP2, TKFC, TLCD3B, TLE4, TLK2, TLN1, TMC6, TMCC1, TMCC3, TMCO6, TMEM121B, TMEM132C, TMEM132D, TMEM151A, TMEM161B, TMEM200A, TMEM200C, TMEM240, TMEM52, TMEM60, TMEM62, TMEM63A, TMEM63B, TMEM64, TMPRSS11B, TMPRSS9, TNFRSF11A, TNFRSF25, TNFRSF4, TNIP2, TNRC18, TNRC6C, TNS3, TONSL, TOP1, TOP2A, TOR1B, TP53, TP53INP1, TP53INP2, TP73, TPGS1, TPM3, TPO, TPP1, TPP2, TPRG1, TRDN, TRERF1, TRIM17, TRIM24, TRIM28, TRIM33, TRIM35, TRIM38, TRIM45, TRIM46, TRIM47, TRIM54, TRIM56, TRIM66, TRMT10C, TRMT61A, TRNT1, TRPC3, TRPM4, TRPM7, TRPS1, TRPV1, TRPV4, TRRAP, TRUB1, TSC22D1, TSHZ1, TSHZ2, TSHZ3, TSLIG3A, TSPEAR, TSPOAP1, TSPYL4, TSTD2, TTBK1, TTC12, TTC14, TTC24, TTC3, TTC4, TTK, TTN, TUSC1, TUT4, TVP23A, TWIST1, TXNL4B, TXNRD2, UAP1, UBA2, UBAP2L, UBE2D3, UBLCP1, UBQLN1, UBR4, UBR5, UCKL1, UGGT1, ULK4, UNC13C, UNC45B, UNC5B, UNCX, UPF1, UPF2, UPF3A, UQCRHL, USF2, USH2A, USP24, USP28, USP34, USP42, USP7, UTP25, UTS2R, VAV2, VAV3, VAX2, VCAN, VCP, VEGFB, VEGFC, VILL, VIPR2, VKORC1L1, VPS13B, VPS13C, VPS13D, VPS4B, VPS9D1, VRK3, VSIG10L, VSTM2B, VSTM2L, VWA3B, VWDE, VWF, WBP11, WBP2, WDFY1, WDFY3, WDFY4, WDR26, WDR47, WDR55, WDR70, WDR87, WDR90, WDR97, WDTC1, WNK2, WNK4, WNT5A, XAB2, XCR1, XIRP2, XKR4, XKR6, XPO1, XPO7, YJEFN3, YME1L1, ZBTB1, ZBTB38, ZBTB4, ZBTB41, ZBTB44, ZC3H13, ZC3H3, ZDHHC18, ZDHHC20, ZDHHC22, ZEB2, ZFAT, ZFC3H1, ZFHX3, ZFHX4, ZFP36L2, ZFP62, ZFP64, ZFPL1, ZFR2, ZFYVE28, ZHX2, ZHX3, ZMIZ1, ZMPSTE24, ZMYND8, ZNF135, ZNF212, ZNF219, ZNF22, ZNF224, ZNF226, ZNF234, ZNF236, ZNF251, ZNF254, ZNF260, ZNF276, ZNF287, ZNF296, ZNF316, ZNF326, ZNF33A, ZNF365, ZNF366, ZNF37A, ZNF382, ZNF407, ZNF418, ZNF469, ZNF496, ZNF516, ZNF526, ZNF532, ZNF540, ZNF541, ZNF558, ZNF565, ZNF609, ZNF614, ZNF638, ZNF641, ZNF644, ZNF667, ZNF675, ZNF679, ZNF680, ZNF69, ZNF707, ZNF730, ZNF736, ZNF746, ZNF76, ZNF764, ZNF783, ZNF808, ZNF837, ZNF850, ZNF878, ZNF92, ZNHIT2, ZSCAN21, ZSWIM9, ZUP1, ZZEF1

Column: 41467_2019_13915_MOESM5_ESM.xlsx-Tumor_1-Gene
Caption: suppressor genes and mapped them onto the phylogenetic trees (Fig. 3 and Supplementary Data **2**)  Supplementary Data 2
Genes (18): ACVR2A, APC, ARID1B, ASXL1, CARS1, CBFB, CREBBP, CRTC1, EGFR, GATA3, GRIN2A, HNF1A, KMT2D, LRIG3, MLH1, PBRM1, PRDM2, TP53

Column: 41467_2019_13915_MOESM5_ESM.xlsx-Tumor_2-Gene
Caption: suppressor genes and mapped them onto the phylogenetic trees (Fig. 3 and Supplementary Data **2**)  Supplementary Data 2
Genes (33): ACVR2A, ARID1A, ATP1A1, ATR, B2M, BARD1, CRTC1, CUX1, DICER1, EIF3E, FBLN2, FBXW7, FOXO3, GRIN2A, JAK1, JAK2, KMT2C, KMT2D, MITF, MSH6, NCOR2, NF1, NF2, NRG1, PIK3CA, PRDM2, PTCH1, RANBP2, RNF43, ROBO2, SH2B3, SMARCA4, TP53

Column: 41467_2019_13915_MOESM5_ESM.xlsx-Tumor_3-Gene
Caption: suppressor genes and mapped them onto the phylogenetic trees (Fig. 3 and Supplementary Data **2**)  Supplementary Data 2
Genes (42): ACVR2A, ARID1A, ARID2, ATM, ATR, B2M, BLM, BRCA2, CHEK2, CIC, CREBBP, CYLD, ESR1, FBXO11, FBXW7, FLCN, FOXO3, KMT2C, KMT2D, KRAS, LRP1B, MSH6, MYH9, NCOR2, NDRG1, NRAS, PABPC1, PAX5, PIK3CA, POLG, PRDM2, RNF43, RUNX1T1, SDHA, SMARCA4, STAT5B, SYK, TCF3, TGFBR2, UBR5, WIF1, ZFHX3

Column: 41467_2019_13915_MOESM5_ESM.xlsx-Tumor_4-Gene
Caption: suppressor genes and mapped them onto the phylogenetic trees (Fig. 3 and Supplementary Data **2**)  Supplementary Data 2
Genes (21): ACVR2A, ASXL1, BRCA2, CCDC6, CREBBP, FOXL2, KMT2D, MAP3K1, MSH6, NBN, NFE2L2, NFKB2, PRDM2, QKI, RANBP2, RNF43, RPL22, SDHAF2, SUFU, TP53, UBR5
